Paper: PMC10262526
Gene lists read by software from the paper's tables and supplementary files (Rummagene). Names were converted to human gene symbols, whatever the organism studied; row order is not kept.

Column: 12870_2023_4328_MOESM1_ESM.docx-0-Provenance; 12870_2023_4328_MOESM1_ESM.docx-1-ID; 12870_2023_4328_MOESM1_ESM.docx-2-ID
Caption: to September of 2019 and 2020. The detailed sampling information was shown in Fig. **S1**  Supplementary Material 1
Genes (14): PSMD1, RPS13, RPS15, RPS16, RPS17, RPS18, RPS19, RPS20, RPS21, RPS23, RPS24, RPS25, RPS26, RPS5
